Paper: PMC11527721
Source: Rummagene, which extracts columns of genes from supplementary tables. Genes are given as human symbols even where the study used another organism, and not in the table's order.

Column: DataSheet1.xlsx-eTable_6-Unnamed_9
Genes (2012): A1BG, AAMDC, AARSD1, ABCA2, ABHD14B, ABL1, ABO, ACAA1, ACADM, ACADSB, ACAN, ACE, ACE2, ACHE, ACOT13, ACOX1, ACP1, ACP5, ACP6, ACRBP, ACRV1, ACTA2, ACVRL1, ACY1, ACY3, ACYP1, ADA, ADA2, ADAM12, ADAM15, ADAM22, ADAM23, ADAM8, ADAM9, ADAMTS1, ADAMTS13, ADAMTS15, ADAMTS16, ADAMTS4, ADAMTS8, ADAMTSL2, ADAMTSL4, ADAMTSL5, ADD1, ADGRB3, ADGRD1, ADGRE1, ADGRE2, ADGRE5, ADGRG1, ADGRG2, ADH1B, ADH4, ADIPOQ, ADM, AFAP1, AFM, AFP, AGER, AGR2, AGRN, AGRP, AGT, AGXT, AHCY, AHNAK, AHNAK2, AHSG, AHSP, AIF1, AIF1L, AK1, AK2, AKR1B1, AKR1C4, AKR7L, AKT3, ALCAM, ALDH1A1, ALDH3A1, ALDH5A1, ALPP, AMBN, AMBP, AMIGO1, AMIGO2, AMN, AMOTL2, AMPD3, AMY2A, AMY2B, ANG, ANGPT1, ANGPT2, ANGPTL1, ANGPTL2, ANGPTL3, ANGPTL4, ANGPTL7, ANKMY2, ANKRD54, ANPEP, ANXA1, ANXA10, ANXA11, ANXA2, ANXA3, ANXA4, ANXA5, AOC1, AOC3, AP1G2, AP3B1, APBB1IP, APCS, APEX1, APOA1, APOA2, APOA4, APOBR, APOC1, APOD, APOE, APOF, APOH, APOL1, APOM, APP, APPL2, APRT, ARB2A, AREG, ARFIP1, ARG1, ARG2, ARHGAP25, ARHGAP45, ARHGEF10, ARHGEF5, ARL2BP, ARSA, ARSB, ART5, ASAH1, ASAH2, ASGR1, ASGR2, ASPSCR1, ASRGL1, ASS1, ATG4A, ATOX1, ATP5IF1, ATP6V1G2, ATRAID, ATRN, ATXN10, ATXN3, AXIN1, AXL, AZU1, B3GNT7, B4GALT1, B4GAT1, BACC1, BACH1, BAG3, BAIAP2, BAMBI, BANK1, BCAM, BCAN, BCAT1, BCHE, BCL2, BCL2L15, BCR, BDNF, BGLAP, BID, BIN2, BIRC2, BLMH, BLNK, BLVRB, BMP10, BMP6, BMPER, BOC, BOLA1, BPIFA2, BPIFB1, BPIFB2, BRSK2, BSG, BST1, BST2, BTC, BTD, BTN1A1, BTN2A1, BTN3A2, C19orf12, C1GALT1C1, C1QA, C1QL2, C1QTNF1, C1QTNF5, C1QTNF6, C1QTNF9, C1R, C1RL, C1S, C1orf116, C2CD2L, C2orf69, C3, C4BPB, C5, C6orf58, C7, C8B, C9, CA1, CA11, CA12, CA13, CA14, CA2, CA3, CA4, CA5A, CA6, CA9, CACNB3, CACYBP, CALB1, CALCA, CALCB, CALCOCO1, CALCOCO2, CAMKK1, CANT1, CAPG, CAPS, CARHSP1, CASP1, CASP10, CASP3, CASP7, CASP8, CASP9, CAT, CBLIF, CBLN4, CBS, CC2D1A, CCDC134, CCDC50, CCDC80, CCER2, CCL11, CCL13, CCL14, CCL16, CCL17, CCL18, CCL19, CCL2, CCL20, CCL21, CCL22, CCL23, CCL24, CCL25, CCL26, CCL27, CCL28, CCL3, CCL4, CCL5, CCL7, CCL8, CCN1, CCN2, CCN3, CCN4, CCN5, CCND2, CCS, CD101, CD109, CD14, CD160, CD163, CD164, CD164L2, CD177, CD1C, CD2, CD200, CD200R1, CD207, CD209, CD22, CD226, CD244, CD248, CD27, CD274, CD276, CD28, CD2AP, CD300A, CD300C, CD300E, CD300LF, CD300LG, CD302, CD33, CD34, CD36, CD38, CD4, CD40, CD40LG, CD46, CD48, CD5, CD55, CD58, CD59, CD5L, CD6, CD63, CD69, CD7, CD70, CD72, CD74, CD79B, CD80, CD83, CD84, CD86, CD8A, CD93, CD99L2, CDA, CDC27, CDCP1, CDH1, CDH15, CDH17, CDH2, CDH23, CDH3, CDH5, CDH6, CDHR1, CDHR2, CDHR5, CDKN1A, CDNF, CDON, CDSN, CEACAM1, CEACAM16, CEACAM19, CEACAM20, CEACAM21, CEACAM5, CEACAM6, CEACAM8, CEBPB, CELA2A, CELA3A, CELSR2, CEMIP2, CENPF, CEP112, CEP152, CEP170, CEP20, CEP43, CEP85, CERT1, CES1, CES2, CES3, CETN3, CFB, CFC1, CFD, CFH, CFHR2, CFHR4, CFHR5, CFI, CFP, CGA, CGREF1, CHAC2, CHAD, CHCHD10, CHCHD6, CHGA, CHGB, CHI3L1, CHIT1, CHL1, CHLSN, CHMP1A, CHMP6, CHRDL1, CHRDL2, CIAPIN1, CILP, CIT, CKAP4, CLC, CLEC10A, CLEC11A, CLEC12A, CLEC14A, CLEC1A, CLEC1B, CLEC3B, CLEC4A, CLEC4C, CLEC4D, CLEC4G, CLEC4M, CLEC5A, CLEC6A, CLEC7A, CLGN, CLIC5, CLIP2, CLMP, CLPS, CLSTN2, CLSTN3, CLU, CLUL1, CMC1, CNDP1, CNP, CNPY4, CNTN1, CNTN2, CNTN3, CNTN4, CNTN5, CNTNAP2, CNTNAP4, COCH, COL15A1, COL18A1, COL1A1, COL24A1, COL28A1, COL2A1, COL3A1, COL4A1, COL5A1, COL6A3, COL9A1, COLEC12, COMMD1, COMP, COMT, COQ7, CPA1, CPA2, CPA4, CPB1, CPB2, CPE, CPM, CPOX, CPPED1, CPQ, CPTP, CPVL, CPXM1, CPXM2, CR1, CR2, CRACR2A, CRADD, CREG1, CRELD1, CRELD2, CRH, CRHBP, CRIM1, CRIP2, CRIPTO, CRISP2, CRISP3, CRNN, CRTAC1, CRTAM, CRYBB1, CRYBB2, CRYGD, CRYM, CRYZL1, CSF1, CSF1R, CSF2, CSF2RB, CSF3, CSF3R, CSPG4, CST1, CST3, CST5, CST7, CSTB, CTBS, CTHRC1, CTRB1, CTRC, CTRL, CTSB, CTSC, CTSD, CTSE, CTSF, CTSH, CTSL, CTSO, CTSS, CTSV, CTSZ, CWC15, CX3CL1, CXADR, CXCL1, CXCL10, CXCL11, CXCL12, CXCL13, CXCL14, CXCL16, CXCL17, CXCL5, CXCL6, CXCL8, CXCL9, CYB5R2, CYTL1, DAG1, DAPK2, DARS1, DBH, DBI, DBN1, DBNL, DCBLD2, DCC, DCN, DCTD, DCTPP1, DCXR, DDAH1, DDC, DDHD2, DDI2, DDR1, DDT, DECR1, DFFA, DGCR6, DHRS4L2, DIPK2B, DKK1, DKK3, DKK4, DKKL1, DLK1, DLL1, DMP1, DNAJA4, DNAJB1, DNAJB14, DNAJB6, DNAJC21, DNAJC6, DNER, DNM1, DNMBP, DNPEP, DNPH1, DOC2B, DOK2, DPEP1, DPEP2, DPP10, DPP4, DPP6, DPT, DPY30, DRAXIN, DRC8, DSC2, DSCAM, DSG2, DSG3, DSG4, DTD1, DTX3, DTYMK, DUSP29, DXO, DYNLT1, EBAG9, ECE1, ECHDC3, ECHS1, ECI2, ECM1, EDA2R, EDAR, EDDM3B, EDIL3, EDN1, EFCAB14, EFEMP1, EFHD1, EFNA1, EFNA4, EGF, EGFL7, EGFLAM, EGFR, EGLN1, EHBP1, EHD3, EIF2AK2, EIF2AK3, EIF4G3, EIF5, ELAC1, ELN, ELOA, ENDOU, ENG, ENO1, ENO2, ENO3, ENOX2, ENPEP, ENPP2, ENPP5, ENPP6, ENPP7, ENSA, ENTPD5, ENTPD6, ENTR1, EPGN, EPHA1, EPHA2, EPHA4, EPHB4, EPHB6, EPHX2, EPO, EPPK1, EPS8L2, ERBB2, ERBB3, ERBB4, ERC2, EREG, ERI1, ERMAP, ERN1, ERP44, ESAM, ESM1, ESYT2, EVI5, EXTL1, EZR, F10, F11, F11R, F12, F13B, F2, F2R, F3, F7, F9, FABP1, FABP2, FABP3, FABP4, FABP5, FABP6, FABP9, FADD, FAM13A, FAM171B, FAM20A, FAM3B, FAM3C, FAM3D, FAP, FARSA, FAS, FASLG, FBLN2, FBN2, FBP1, FCAMR, FCAR, FCER1A, FCER2, FCGR2A, FCGR2B, FCGR3B, FCN1, FCN2, FCRL1, FCRL2, FCRL3, FCRL5, FCRL6, FCRLB, FDX1, FES, FETUB, FGA, FGF2, FGF21, FGF23, FGF5, FGFBP1, FGFBP2, FGFBP3, FGFR2, FGFR4, FGL1, FGR, FHIT, FIS1, FKBP14, FKBP1B, FKBP4, FKBP5, FKBP7, FKBPL, FLRT2, FLT1, FLT3, FLT4, FN1, FNDC1, FNTA, FOLH1, FOLR1, FOLR2, FOLR3, FOXJ3, FOXO1, FRZB, FSHB, FST, FSTL1, FSTL3, FTCD, FUCA1, FUOM, FURIN, FUT1, FUT8, FXN, FXYD5, GAGE2A, GAL, GALNT10, GALNT2, GALNT3, GALNT5, GALNT7, GART, GAS2, GAS6, GASK1A, GATD3, GBP1, GBP2, GBP4, GC, GCHFR, GCLM, GCNT1, GDF15, GDNF, GFAP, GFER, GFRA1, GFRA2, GFRA3, GFRAL, GGACT, GGCT, GGH, GGT1, GGT5, GHR, GHRL, GIMAP7, GIMAP8, GIP, GIPC2, GIPC3, GIT1, GLA, GLB1, GLO1, GLRX, GLRX5, GLT8D2, GM2A, GMFG, GMPR, GMPR2, GNAS, GNLY, GNPDA1, GNPDA2, GOLGA3, GOLM2, GORASP2, GP1BA, GP1BB, GP2, GP5, GP6, GPA33, GPC1, GPC5, GPD1, GPHA2, GPIHBP1, GPNMB, GPR158, GPR15LG, GPR37, GPRC5C, GRAP2, GRHPR, GRIK2, GRK5, GRN, GRP, GRPEL1, GSN, GSR, GSTA1, GSTA3, GSTM4, GSTP1, GSTT2B, GUCA2A, GUSB, GYS1, GZMA, GZMB, GZMH, HADH, HAGH, HAVCR1, HAVCR2, HBEGF, HBQ1, HBZ, HCLS1, HDDC2, HDGF, HDGFL2, HEBP1, HEG1, HEPACAM2, HEPH, HEXIM1, HGF, HGFAC, HIP1R, HJV, HLA-A, HLA-DRA, HLA-E, HMBS, HMCN2, HMOX1, HMOX2, HNMT, HPCAL1, HPGDS, HPSE, HRC, HRG, HS1BP3, HS3ST3B1, HS6ST1, HS6ST2, HSBP1, HSD11B1, HSD17B14, HSDL2, HSPA1A, HSPA2, HSPB1, HSPG2, HYAL1, HYOU1, ICAM1, ICAM2, ICAM3, ICAM4, ICAM5, ICOSLG, IDI2, IDO1, IDS, IDUA, IFI30, IFIT3, IFNAR1, IFNGR1, IFNGR2, IFNL1, IFNLR1, IGBP1, IGDCC4, IGF1R, IGF2R, IGFBP1, IGFBP2, IGFBP3, IGFBP4, IGFBP6, IGFBP7, IGFBPL1, IGHMBP2, IGSF21, IGSF3, IGSF8, IGSF9, IL10, IL10RA, IL10RB, IL12B, IL12RB1, IL13RA1, IL15RA, IL16, IL17C, IL17D, IL17F, IL17RA, IL17RB, IL18, IL18BP, IL18R1, IL19, IL1R1, IL1R2, IL1RAP, IL1RN, IL20RA, IL20RB, IL22, IL22RA1, IL2RA, IL31RA, IL32, IL33, IL33R, IL34, IL36A, IL36G, IL36R, IL4R, IL5RA, IL6R, IL6ST, IL7R, IMMT, IMPA1, ING1, INHBB, INHBC, INPP1, INPP5D, INSL3, INSL4, INSL5, INSR, IPCEF1, IQGAP2, IRAK4, ISLR2, ISM1, IST1, ITGA11, ITGA2, ITGA5, ITGA6, ITGAL, ITGAM, ITGAV, ITGB2, ITGB5, ITGB6, ITGB7, ITGBL1, ITIH1, ITIH3, ITIH4, ITIH5, ITM2A, ITPA, ITPR1, JAM2, JAM3, JPT2, KAZALD1, KCTD5, KDR, KEL, KHK, KIAA0319, KIF1C, KIFBP, KIR2DL2, KIR2DL3, KIR2DS4, KIR3DL1, KIR3DL2, KIRREL2, KIT, KITLG, KLB, KLK1, KLK10, KLK11, KLK12, KLK13, KLK14, KLK15, KLK3, KLK4, KLK6, KLK7, KLK8, KLKB1, KLRB1, KLRD1, KLRF1, KLRK1, KRT18, KRT19, KRT5, KYAT1, KYNU, L1CAM, LACRT, LACTB2, LAG3, LAIR1, LAIR2, LAMA4, LAMB1, LAMP1, LAMP2, LAMP3, LAP3, LAT, LATS1, LAYN, LBP, LCAT, LCN15, LCN2, LCP1, LDLR, LDLRAP1, LECT2, LEFTY2, LEP, LEPR, LGALS1, LGALS3, LGALS3BP, LGALS4, LGALS8, LGALS9, LGMN, LHB, LHPP, LIF, LIFR, LILRA2, LILRA3, LILRA5, LILRA6, LILRB1, LILRB2, LILRB4, LILRB5, LIPF, LMNB2, LMOD1, LONP1, LPA, LPCAT2, LPL, LPO, LRCH4, LRG1, LRIG1, LRIG3, LRP1, LRP11, LRPAP1, LRRC25, LRRC37A2, LRRC38, LRRFIP1, LRRN1, LRTM2, LSP1, LTA, LTA4H, LTB, LTBP2, LTBP3, LTBR, LUZP2, LXN, LY6D, LY75, LY9, LY96, LYAR, LYPD3, LYPD8, LYSMD3, LYVE1, LYZL2, LZTFL1, M6PR, MAD1L1, MAGED1, MAMDC2, MAMDC4, MAN1A2, MAN2B2, MANF, MANSC1, MANSC4, MAP2, MAP2K1, MAP4K5, MAPK13, MAPK9, MAPKAPK2, MARCO, MASP1, MATN2, MATN3, MAVS, MAX, MBL2, MCAM, MCEE, MCEMP1, MCFD2, MDGA1, MDH1, MDK, MECR, MEGF10, MEGF11, MEGF9, MELTF, MEP1A, MEP1B, MEPE, MERTK, MET, METAP1D, METAP2, MFAP4, MFAP5, MFGE8, MGMT, MIA, MICALL2, MIF, MILR1, MINDY1, MINK1, MITD1, MLN, MMP1, MMP10, MMP12, MMP13, MMP3, MMP7, MMP8, MMP9, MMUT, MNDA, MOCS2, MOG, MPHOSPH8, MPI, MPO, MRC1, MRI1, MSLN, MSMB, MSR1, MSRA, MST1, MSTN, MTHFD2, MTHFSD, MTIF3, MTSS1, MTSS2, MTUS1, MUC13, MUC16, MUC2, MVK, MXRA8, MYBPC2, MYDGF, MYO9B, MYOC, MYOM2, MYOM3, MZB1, NAA80, NAAA, NADK, NAGA, NAGK, NAGPA, NAP1L4, NAPRT, NBL1, NBN, NCAM1, NCAM2, NCAN, NCF2, NCR1, NCR3LG1, NCS1, NECTIN2, NECTIN4, NELL1, NELL2, NEO1, NEXN, NFATC1, NFE2, NFKB1, NFKBIE, NFU1, NGRN, NHERF1, NHERF2, NHLRC3, NID1, NID2, NINJ1, NIT1, NIT2, NME3, NMI, NMNAT1, NOMO1, NOS1, NOS2, NOS3, NOTCH1, NOTCH2, NOTCH3, NPC2, NPHS1, NPL, NPPB, NPPC, NPTX1, NPTX2, NPTXR, NPY, NRCAM, NRP1, NRP2, NRTN, NSFL1C, NT5C, NT5C3A, NT5E, NTF3, NTRK2, NTRK3, NUB1, NUCB2, NUDT15, NUDT16, NUDT2, NUDT5, NUMB, NXPH3, OBP2B, OCLN, ODAM, OGA, OGFR, OGN, OLFM4, OLR1, OMG, OMP, OPHN1, OPLAH, OPTC, ORM1, OSCAR, OSM, OSMR, OSTN, OTOA, OTUD7B, OXCT1, OXT, P4HB, PACS2, PADI2, PADI4, PAEP, PAFAH2, PAG1, PALM, PALM2AKAP2, PAM, PAMR1, PAPPA, PARD3, PARK7, PARP1, PAXX, PBK, PBLD, PBXIP1, PCBD1, PCBP2, PCDH1, PCDH12, PCDH17, PCDH7, PCDH9, PCDHB15, PCOLCE, PCSK7, PCSK9, PCYT2, PDCD1, PDCD1LG2, PDCD5, PDCD6, PDE5A, PDGFA, PDGFC, PDGFRA, PDGFRB, PDIA4, PDIA5, PDZD2, PDZK1, PEAR1, PEBP1, PECAM1, PECR, PENK, PEPD, PER3, PF4, PFKFB2, PGA4, PGD, PGF, PGLYRP1, PGLYRP2, PGLYRP4, PHACTR2, PHLDB1, PHYKPL, PI16, PI3, PIBF1, PIGR, PIK3AP1, PIK3IP1, PILRA, PILRB, PINLYP, PKD1, PKD2, PKLR, PKN3, PLA2G10, PLA2G15, PLA2G1B, PLA2G2A, PLA2G4A, PLA2G7, PLAT, PLAU, PLAUR, PLB1, PLCB2, PLEKHO1, PLG, PLIN1, PLIN3, PLSCR3, PLTP, PLXDC1, PLXDC2, PLXNA4, PLXNB2, PLXNB3, PM20D1, PMM2, PMS1, PMVK, PNLIPRP2, PODXL, PODXL2, POF1B, POMC, PON1, PON2, PON3, POSTN, PPBP, PPCDC, PPIE, PPL, PPM1F, PPME1, PPP1R14A, PPP1R14D, PPP2R5A, PRAP1, PRCP, PRDX1, PRDX3, PRDX5, PRDX6, PRELP, PRG2, PRG3, PRKAB1, PRKAR2A, PRKG1, PRND, PROC, PROCR, PROK1, PROS1, PRR4, PRRT3, PRSS2, PRSS22, PRSS27, PRSS53, PRSS8, PRTFDC1, PRTG, PRTN3, PSAP, PSAPL1, PSCA, PSG1, PSMD5, PSMD9, PSME1, PSME2, PSMG3, PSMG4, PSRC1, PSTPIP2, PTGDS, PTGES2, PTGR1, PTH1R, PTK7, PTN, PTPRB, PTPRC, PTPRF, PTPRH, PTPRK, PTPRM, PTPRN2, PTPRR, PTPRS, PTPRZ1, PTRHD1, PTX3, PVALB, PVR, PXDNL, PXN, PYDC1, PYY, PZP, QPCT, QSOX1, RAB11FIP3, RAB2B, RAB33A, RAB44, RAB6A, RABEP1, RABEPK, RABGAP1L, RAD23B, RALB, RALY, RANBP1, RARRES1, RARRES2, RASSF2, RBKS, RBM17, RBP1, RBP2, RBP5, RBP7, RBPMS2, RECK, REEP4, REG1A, REG1B, REG3A, REG3G, REG4, RELT, REN, RET, RETN, RGMA, RGMB, RHOC, RIDA, RIGI, RILP, RILPL2, RLN2, RNASE1, RNASE10, RNASE3, RNASE4, RNASE6, RNASEH2A, RNASET2, RNF149, RNF43, ROBO1, ROBO2, ROBO4, ROR1, RP2, RPA2, RPE, RPL14, RRM2, RRM2B, RSPO1, RSPO3, RTBDN, RTN4IP1, RTN4R, RWDD1, S100A11, S100A12, S100A13, S100A14, S100A16, S100A3, S100A4, S100G, S100P, SAA4, SAMD9L, SAT2, SAXO6, SBSN, SCAMP3, SCARA5, SCARB2, SCARF1, SCARF2, SCG3, SCGB1A1, SCGB3A1, SCGB3A2, SCGN, SCLY, SCN4B, SCP2, SCPEP1, SCRG1, SCRN1, SCT, SDC1, SDC4, SDCCAG8, SDHB, SDK2, SEC31A, SEL1L, SELE, SELENOP, SELL, SELP, SELPLG, SEMA3F, SEMA4C, SEMA4D, SEMA6C, SEMA7A, SEPTIN8, SEPTIN9, SERPINA1, SERPINA11, SERPINA12, SERPINA3, SERPINA4, SERPINA5, SERPINA6, SERPINA7, SERPINA9, SERPINB1, SERPINB5, SERPINB6, SERPINB8, SERPINB9, SERPINC1, SERPIND1, SERPINE1, SERPINE2, SERPINF1, SERPINF2, SERPING1, SERPINH1, SERPINI1, SERPINI2, SESTD1, SETMAR, SEZ6, SEZ6L, SEZ6L2, SF3B4, SFRP1, SFRP4, SFTPA1, SFTPA2, SFTPD, SGSH, SH2B3, SH2D1A, SH3BP1, SH3GLB2, SHBG, SHH, SHISA5, SHMT1, SHPK, SIAE, SIGLEC1, SIGLEC10, SIGLEC5, SIGLEC6, SIGLEC7, SIGLEC8, SIGLEC9, SIL1, SIRPA, SIRPB1, SIRT2, SKAP1, SLA2, SLAMF1, SLAMF6, SLAMF7, SLAMF8, SLC16A1, SLC27A4, SLC39A14, SLC39A5, SLC4A1, SLIT2, SLITRK1, SLITRK2, SLITRK6, SLMAP, SLURP1, SMAD1, SMAD3, SMAD5, SMOC1, SMOC2, SMPD1, SMPD3, SMPDL3A, SNAP25, SNAP29, SNCA, SNCG, SNED1, SNX15, SNX18, SNX2, SNX9, SOD1, SOD2, SOD3, SORBS1, SORCS2, SORD, SORT1, SOST, SPAG1, SPARC, SPARCL1, SPESP1, SPINK1, SPINK2, SPINK4, SPINK5, SPINK6, SPINK8, SPINT1, SPINT2, SPINT3, SPOCK1, SPON1, SPON2, SPP1, SPRED2, SPRR3, SPRY2, SPTLC1, SRP14, SRPX, SSC4D, SSC5D, SSNA1, ST13, ST3GAL1, ST6GAL1, ST8SIA1, STAB2, STAMBP, STAT2, STX16, STX7, STX8, STXBP1, SUGP1, SULT1A1, SULT2A1, SUMF1, SUMF2, SUOX, SUSD1, SUSD2, SUSD4, SUSD5, SV2A, SWAP70, SYAP1, SYTL4, TACC3, TACSTD2, TAFA5, TALDO1, TANK, TARBP2, TBC1D17, TBC1D23, TBCA, TBCB, TBCC, TCL1A, TCN1, TCN2, TCOF1, TCTN3, TDP1, TDRKH, TEF, TEK, TEX101, TF, TFF1, TFF2, TFF3, TFPI, TFPI2, TFRC, TG, TGFA, TGFB1, TGFB2, TGFBI, TGFBR2, TGFBR3, TGM2, TGOLN2, THBD, THBS2, THBS4, THOP1, THPO, THSD1, THTPA, THY1, TIE1, TIGAR, TIGIT, TIMD4, TIMM10, TIMP1, TIMP2, TIMP3, TIMP4, TINAGL1, TIPE2, TJAP1, TK1, TLR1, TLR3, TLR4, TMED8, TMEM106A, TMEM132A, TMEM25, TMPRSS11D, TMPRSS15, TMPRSS5, TNC, TNF, TNFAIP2, TNFAIP8, TNFRSF10A, TNFRSF10B, TNFRSF10C, TNFRSF11A, TNFRSF11B, TNFRSF12A, TNFRSF13B, TNFRSF13C, TNFRSF14, TNFRSF17, TNFRSF19, TNFRSF1A, TNFRSF1B, TNFRSF21, TNFRSF4, TNFRSF6B, TNFRSF8, TNFRSF9, TNFSF10, TNFSF11, TNFSF12, TNFSF13, TNFSF13B, TNFSF14, TNFSF8, TNIP1, TNN, TNR, TNXB, TOP2B, TOR1AIP1, TP53, TP53I3, TPK1, TPMT, TPP1, TPPP3, TPR, TPSAB1, TPSD1, TRAF2, TRDMT1, TREH, TREM2, TREML2, TRIM21, TRIM25, TRIM40, TRIM5, TRIM58, TSC22D1, TSPAN1, TSPAN15, TSPAN8, TSPYL1, TST, TTF2, TTR, TWF2, TXN, TXNDC15, TXNDC5, TXNDC9, TXNRD1, TYMP, TYRO3, TYRP1, UBAC1, UBE2L6, UBXN1, ULBP2, UMOD, UNC5D, UPB1, UROD, UROS, USP28, USP8, UXS1, VAMP5, VAMP8, VASH1, VASN, VAT1, VAV3, VCAM1, VCAN, VCPKMT, VEGFA, VEGFB, VEGFC, VEGFD, VGF, VIT, VMO1, VNN1, VNN2, VPS4B, VSIG10, VSIG10L, VSIG2, VSIG4, VSIR, VSNL1, VSTM1, VSTM2L, VTCN1, VTI1A, VWA1, VWC2, VWC2L, VWF, WARS1, WASF1, WASF3, WASHC3, WFDC1, WFDC12, WFDC2, WFIKKN1, WFIKKN2, WIF1, WNT9A, WWP2, XCL1, XG, XPNPEP2, XRCC4, YAP1, YES1, YJU2, YOD1, ZBP1, ZBTB16, ZBTB17, ZFYVE19, ZP3, ZPR1

Column: DataSheet1.xlsx-eTable_7-eTable_7_Associations_between_genetically_proxied_protein_expression_and_acne
Genes (1681): A1BG, AAMDC, AARSD1, ABHD14B, ABL1, ACAA1, ACADSB, ACAN, ACE, ACHE, ACOT13, ACOX1, ACP1, ACP5, ACP6, ACRBP, ACVRL1, ACY1, ACY3, ACYP1, ADA, ADA2, ADAM12, ADAM15, ADAM23, ADAM8, ADAM9, ADAMTS1, ADAMTS13, ADAMTS15, ADAMTS16, ADAMTS4, ADAMTS8, ADAMTSL2, ADAMTSL4, ADAMTSL5, ADD1, ADGRB3, ADGRD1, ADGRE1, ADGRE2, ADGRE5, ADGRG1, ADH4, ADIPOQ, AFAP1, AFP, AGER, AGR2, AGRN, AGRP, AGT, AGXT, AHCY, AHNAK2, AHSG, AIF1, AK1, AK2, AKR1B1, AKR7L, AKT3, ALCAM, ALDH1A1, ALDH3A1, ALDH5A1, ALPP, AMBP, AMN, AMOTL2, AMPD3, AMY2A, AMY2B, ANG, ANGPT1, ANGPT2, ANGPTL1, ANGPTL2, ANGPTL4, ANGPTL7, ANKMY2, ANKRD54, ANPEP, ANXA1, ANXA10, ANXA11, ANXA2, ANXA3, ANXA4, ANXA5, AOC1, AOC3, AP1G2, AP3B1, APBB1IP, APCS, APEX1, APOA1, APOA2, APOA4, APOBR, APOD, APOE, APOH, APOL1, APOM, APP, ARB2A, AREG, ARFIP1, ARG1, ARHGAP25, ARHGAP45, ARHGEF10, ARHGEF5, ARL2BP, ARSA, ART5, ASAH1, ASAH2, ASGR1, ASGR2, ASRGL1, ATP5IF1, ATP6V1G2, ATRAID, ATXN10, ATXN3, AXIN1, AXL, B3GNT7, B4GALT1, B4GAT1, BACC1, BACH1, BAG3, BAIAP2, BAMBI, BANK1, BCAM, BCAN, BCAT1, BCHE, BCL2, BCL2L15, BCR, BDNF, BID, BIRC2, BLMH, BLNK, BLVRB, BMP10, BMP6, BMPER, BOC, BOLA1, BPIFA2, BPIFB1, BPIFB2, BRSK2, BSG, BST1, BST2, BTC, BTD, BTN1A1, BTN2A1, BTN3A2, C1QA, C1QTNF1, C1QTNF5, C1QTNF9, C1R, C1RL, C1S, C1orf116, C2CD2L, C2orf69, C4BPB, C5, C6orf58, C7, C8B, C9, CA1, CA12, CA13, CA2, CA3, CA4, CA5A, CA6, CA9, CACNB3, CACYBP, CALB1, CALCB, CALCOCO1, CALCOCO2, CAMKK1, CANT1, CAPG, CARHSP1, CASP1, CASP10, CASP7, CASP8, CAT, CBLIF, CBLN4, CC2D1A, CCDC134, CCDC50, CCDC80, CCER2, CCL13, CCL14, CCL16, CCL17, CCL18, CCL19, CCL2, CCL20, CCL21, CCL22, CCL23, CCL24, CCL25, CCL26, CCL27, CCL3, CCL5, CCL7, CCL8, CCN1, CCN2, CCN3, CCN4, CCND2, CCS, CD101, CD109, CD14, CD163, CD164, CD164L2, CD177, CD1C, CD2, CD200, CD200R1, CD207, CD209, CD22, CD226, CD244, CD248, CD27, CD274, CD276, CD2AP, CD300A, CD300C, CD300E, CD300LF, CD300LG, CD302, CD33, CD34, CD36, CD38, CD4, CD40, CD46, CD48, CD5, CD55, CD58, CD59, CD5L, CD6, CD63, CD69, CD7, CD72, CD74, CD79B, CD80, CD83, CD8A, CDA, CDC27, CDCP1, CDH1, CDH15, CDH2, CDH23, CDH3, CDH5, CDH6, CDHR1, CDHR5, CDKN1A, CDNF, CEACAM1, CEACAM16, CEACAM19, CEACAM20, CEACAM21, CEACAM5, CEACAM6, CEACAM8, CEBPB, CELA2A, CELA3A, CELSR2, CEMIP2, CENPF, CEP152, CEP170, CEP20, CEP43, CEP85, CES1, CES2, CES3, CETN3, CFB, CFC1, CFD, CFH, CFHR2, CFHR4, CFHR5, CFI, CGA, CGREF1, CHAC2, CHAD, CHCHD10, CHCHD6, CHGA, CHGB, CHI3L1, CHIT1, CHL1, CHLSN, CHMP1A, CHMP6, CIAPIN1, CILP, CIT, CKAP4, CLC, CLEC10A, CLEC11A, CLEC12A, CLEC14A, CLEC1A, CLEC1B, CLEC3B, CLEC4A, CLEC4C, CLEC4D, CLEC4M, CLEC5A, CLEC6A, CLEC7A, CLGN, CLIC5, CLIP2, CLMP, CLPS, CLSTN2, CLSTN3, CLUL1, CMC1, CNDP1, CNPY4, CNTN1, CNTN3, CNTN4, CNTN5, CNTNAP2, COCH, COL15A1, COL1A1, COL24A1, COL28A1, COL2A1, COL4A1, COL5A1, COL6A3, COL9A1, COLEC12, COMMD1, COMP, COMT, COQ7, CPA1, CPA2, CPA4, CPB1, CPB2, CPE, CPM, CPOX, CPPED1, CPQ, CPTP, CPVL, CPXM1, CR1, CR2, CRACR2A, CRADD, CREG1, CRELD1, CRELD2, CRH, CRHBP, CRIM1, CRIP2, CRISP2, CRISP3, CRNN, CRTAC1, CRTAM, CRYBB1, CRYBB2, CRYGD, CRYM, CRYZL1, CSF1, CSF1R, CSF2, CSF2RB, CSF3, CSF3R, CSPG4, CST1, CST3, CST5, CST7, CTBS, CTRB1, CTRC, CTRL, CTSB, CTSC, CTSD, CTSE, CTSF, CTSO, CTSV, CTSZ, CWC15, CXADR, CXCL1, CXCL10, CXCL11, CXCL12, CXCL13, CXCL14, CXCL5, CXCL6, CXCL8, CXCL9, CYB5R2, CYTL1, DAG1, DAPK2, DARS1, DBH, DBI, DBN1, DBNL, DCBLD2, DCC, DCN, DCTD, DCTPP1, DCXR, DDAH1, DDC, DDI2, DDT, DECR1, DFFA, DHRS4L2, DKK1, DKK3, DKK4, DKKL1, DLL1, DMP1, DNAJA4, DNAJB1, DNAJB14, DNAJB6, DNER, DNM1, DNMBP, DNPEP, DNPH1, DOC2B, DOK2, DPEP1, DPEP2, DPP10, DPP4, DPP6, DPT, DPY30, DRAXIN, DSC2, DSCAM, DSG2, DSG3, DSG4, DTD1, DTYMK, DUSP29, DXO, EBAG9, ECE1, ECHDC3, ECHS1, ECI2, ECM1, EDAR, EDDM3B, EDIL3, EDN1, EFCAB14, EFEMP1, EFHD1, EFNA1, EGFL7, EGFLAM, EGFR, EGLN1, EHBP1, EHD3, EIF2AK2, EIF2AK3, EIF5, ELAC1, ELN, ELOA, ENDOU, ENG, ENO1, ENO3, ENPEP, ENPP2, ENPP5, ENPP6, ENPP7, ENSA, ENTPD5, ENTPD6, EPGN, EPHA1, EPHA2, EPHA4, EPHB6, EPO, EPPK1, EPS8L2, ERBB2, ERBB3, ERBB4, EREG, ERI1, ERMAP, ERN1, ERP44, ESAM, ESM1, ESYT2, EVI5, EXTL1, F11, F11R, F12, F13B, F2, F2R, F7, FABP1, FABP2, FABP3, FABP4, FABP5, FABP6, FABP9, FADD, FAM13A, FAM171B, FAM20A, FAM3B, FAM3C, FAM3D, FAP, FARSA, FAS, FASLG, FBLN2, FBN2, FBP1, FCAMR, FCAR, FCER1A, FCER2, FCGR2A, FCGR2B, FCN1, FCN2, FCRL1, FCRL2, FCRL3, FCRL6, FCRLB, FDX1, FES, FETUB, FGA, FGF2, FGF21, FGF23, FGF5, FGFBP1, FGFBP2, FGFR2, FGFR4, FGL1, FGR, FHIT, FIS1, FKBP14, FKBP1B, FKBP4, FKBP5, FLRT2, FLT4, FN1, FNDC1, FNTA, FOLH1, FOLR1, FOLR2, FOXJ3, FOXO1, FRZB, FSHB, FST, FSTL1, FSTL3, FTCD, FUCA1, FUOM, FUT1, FUT8, FXN, GAL, GALNT10, GALNT2, GALNT3, GALNT5, GALNT7, GART, GAS2, GAS6, GASK1A, GBP1, GBP2, GC, GCHFR, GCNT1, GDF15, GDNF, GFAP, GFRA1, GFRA2, GFRAL, GGCT, GGH, GGT1, GGT5, GHR, GHRL, GIMAP7, GIP, GIPC2, GIPC3, GIT1, GLB1, GLO1, GLRX, GLRX5, GLT8D2, GM2A, GMFG, GMPR2, GNAS, GNLY, GNPDA1, GOLGA3, GOLM2, GP1BB, GP6, GPA33, GPC1, GPC5, GPHA2, GPIHBP1, GPNMB, GPR15LG, GPR37, GPRC5C, GRAP2, GRHPR, GRIK2, GRK5, GRN, GRP, GRPEL1, GSN, GSTA1, GSTA3, GSTP1, GSTT2B, GUCA2A, GYS1, GZMH, HADH, HAGH, HAVCR1, HAVCR2, HBEGF, HBQ1, HBZ, HCLS1, HDDC2, HDGF, HDGFL2, HEBP1, HEG1, HEPACAM2, HGF, HGFAC, HIP1R, HJV, HLA-E, HMBS, HMCN2, HMOX1, HMOX2, HNMT, HPGDS, HPSE, HRC, HRG, HS1BP3, HS3ST3B1, HS6ST1, HSBP1, HSD17B14, HSDL2, HSPA1A, HSPA2, HSPG2, HYAL1, HYOU1, ICAM3, ICAM4, ICAM5, IDI2, IDO1, IDUA, IFI30, IFIT3, IFNAR1, IFNGR1, IFNGR2, IFNL1, IFNLR1, IGDCC4, IGF1R, IGF2R, IGFBP2, IGFBP3, IGFBP4, IGFBP6, IGFBP7, IGFBPL1, IGSF21, IGSF3, IGSF8, IGSF9, IL10, IL10RA, IL10RB, IL12B, IL12RB1, IL15RA, IL16, IL17C, IL17D, IL17RA, IL17RB, IL18, IL18BP, IL18R1, IL19, IL1R1, IL1R2, IL1RAP, IL1RN, IL22RA1, IL2RA, IL31RA, IL32, IL33R, IL34, IL36A, IL36G, IL36R, IL4R, IL5RA, IL6R, IL6ST, IL7R, IMMT, IMPA1, ING1, INHBB, INHBC, INPP1, INPP5D, INSL3, INSL4, INSL5, INSR, IPCEF1, IQGAP2, IRAK4, ISLR2, ISM1, IST1, ITGA11, ITGA2, ITGA5, ITGA6, ITGAV, ITGB2, ITGB5, ITGB6, ITGBL1, ITIH1, ITIH3, ITIH4, ITIH5, ITPA, JAM3, JPT2, KAZALD1, KCTD5, KDR, KEL, KHK, KIAA0319, KIF1C, KIFBP, KIR2DL2, KIR2DS4, KIRREL2, KIT, KLB, KLK1, KLK10, KLK11, KLK12, KLK13, KLK14, KLK15, KLK3, KLK4, KLK6, KLK7, KLK8, KLKB1, KLRD1, KLRF1, KLRK1, KRT18, KRT19, KRT5, KYAT1, KYNU, LACRT, LACTB2, LAG3, LAIR1, LAIR2, LAMA4, LAMB1, LAMP3, LAP3, LAT, LATS1, LAYN, LBP, LCAT, LCN15, LCP1, LDLR, LDLRAP1, LECT2, LEFTY2, LEP, LEPR, LGALS1, LGALS3BP, LGALS4, LGALS8, LGALS9, LGMN, LHB, LIFR, LILRA2, LILRA3, LILRA6, LILRB1, LILRB2, LILRB5, LONP1, LPA, LPCAT2, LPL, LPO, LRCH4, LRIG1, LRIG3, LRP1, LRPAP1, LRRC37A2, LRRC38, LRRFIP1, LRRN1, LRTM2, LSP1, LTA, LTA4H, LTB, LTBP2, LTBP3, LUZP2, LXN, LY6D, LY75, LY9, LY96, LYAR, LYPD3, LYPD8, LYSMD3, LYVE1, LYZL2, LZTFL1, M6PR, MAD1L1, MAMDC2, MAN1A2, MANF, MANSC4, MAP2, MAP4K5, MAPK13, MAPK9, MARCO, MATN2, MATN3, MAVS, MAX, MBL2, MCAM, MCEE, MCEMP1, MCFD2, MDGA1, MDH1, MECR, MEGF10, MEGF11, MEGF9, MELTF, MEP1A, MEP1B, MEPE, MERTK, METAP1D, METAP2, MFAP4, MFAP5, MFGE8, MGMT, MIA, MIF, MILR1, MINDY1, MINK1, MITD1, MLN, MMP1, MMP10, MMP12, MMP7, MMP8, MMP9, MMUT, MOCS2, MPHOSPH8, MPI, MPO, MSMB, MSR1, MSRA, MST1, MSTN, MTHFD2, MTHFSD, MTIF3, MTSS1, MTUS1, MUC13, MUC16, MUC2, MVK, MYBPC2, MYDGF, MYO9B, MYOM2, MYOM3, NAA80, NAAA, NADK, NAGA, NAGK, NAGPA, NAPRT, NBL1, NBN, NCAM1, NCAM2, NCAN, NCF2, NCR1, NCS1, NECTIN2, NECTIN4, NELL1, NEO1, NEXN, NFATC1, NFKB1, NFKBIE, NFU1, NGRN, NHERF1, NHERF2, NHLRC3, NID1, NID2, NIT1, NIT2, NME3, NMI, NMNAT1, NOMO1, NOS1, NOTCH2, NPC2, NPHS1, NPL, NPPB, NPPC, NPTX1, NPTX2, NPTXR, NRP1, NRTN, NSFL1C, NT5C, NT5C3A, NT5E, NTF3, NTRK2, NTRK3, NUB1, NUCB2, NUDT15, NUDT16, NUDT2, NUDT5, NUMB, NXPH3, OBP2B, OCLN, ODAM, OGFR, OGN, OLFM4, OMG, OMP, OPLAH, OPTC, OSCAR, OSMR, OSTN, OTOA, OTUD7B, OXCT1, OXT, P4HB, PACS2, PADI2, PADI4, PAEP, PAFAH2, PAG1, PALM, PALM2AKAP2, PAM, PAMR1, PAPPA, PARD3, PARK7, PARP1, PBLD, PCBD1, PCBP2, PCDH1, PCDH12, PCDH17, PCDH7, PCDH9, PCDHB15, PCOLCE, PCSK7, PCSK9, PDCD1LG2, PDCD5, PDCD6, PDE5A, PDGFA, PDGFC, PDGFRA, PDIA4, PDIA5, PDZD2, PDZK1, PEAR1, PEBP1, PECR, PENK, PEPD, PER3, PF4, PFKFB2, PGD, PGLYRP1, PGLYRP2, PGLYRP4, PHACTR2, PHLDB1, PHYKPL, PI16, PI3, PIBF1, PIGR, PIK3AP1, PIK3IP1, PILRA, PILRB, PINLYP, PKD2, PKLR, PKN3, PLA2G10, PLA2G15, PLA2G1B, PLA2G2A, PLA2G4A, PLA2G7, PLAT, PLAU, PLAUR, PLB1, PLCB2, PLEKHO1, PLG, PLIN3, PLSCR3, PLTP, PLXDC1, PLXDC2, PLXNA4, PLXNB2, PM20D1, PMM2, PMS1, PMVK, PNLIPRP2, PODXL, POMC, PON1, PON2, PON3, POSTN, PPCDC, PPIE, PPL, PPM1F, PPME1, PPP1R14A, PPP1R14D, PPP2R5A, PRAP1, PRCP, PRDX1, PRDX5, PRDX6, PRELP, PRG2, PRG3, PRKAR2A, PRKG1, PRND, PROC, PROCR, PROK1, PROS1, PRR4, PRRT3, PRSS2, PRSS22, PRSS27, PRSS53, PRSS8, PRTFDC1, PRTG, PRTN3, PSAP, PSAPL1, PSCA, PSG1, PSMD5, PSME1, PSME2, PSMG3, PSMG4, PSRC1, PSTPIP2, PTGES2, PTGR1, PTH1R, PTPRB, PTPRF, PTPRM, PTPRN2, PTPRR, PTPRS, PVALB, PVR, PXDNL, PXN, PYDC1, PZP, QPCT, QSOX1, RAB11FIP3, RAB44, RABEPK, RABGAP1L, RAD23B, RALB, RANBP1, RARRES1, RARRES2, RASSF2, RBKS, RBM17, RBP1, RBP2, RBP5, RBP7, RBPMS2, RECK, REEP4, REG1A, REG1B, REG3A, REG4, RELT, REN, RET, RETN, RGMA, RGMB, RIGI, RILPL2, RLN2, RNASE1, RNASE10, RNASE3, RNASE4, RNASE6, RNASEH2A, RNASET2, RNF149, RNF43, ROBO1, ROBO2, ROBO4, ROR1, RPA2, RPE, RPL14, RRM2, RRM2B, RSPO1, RSPO3, RTBDN, RTN4IP1, RTN4R, RWDD1, S100A11, S100A12, S100A13, S100A4, SAMD9L, SAT2, SAXO6, SCAMP3, SCARA5, SCARB2, SCARF1, SCARF2, SCG3, SCGB1A1, SCGB3A1, SCGB3A2, SCGN, SCLY, SCN4B, SCRN1, SCT, SDC1, SDC4, SDCCAG8, SDHB, SDK2, SEC31A, SEL1L, SELE, SELENOP, SELL, SELP, SEMA3F, SEMA4D, SEMA6C, SEMA7A, SEPTIN8, SEPTIN9, SERPINA1, SERPINA11, SERPINA12, SERPINA3, SERPINA4, SERPINA5, SERPINA9, SERPINB1, SERPINB5, SERPINB6, SERPINB8, SERPINB9, SERPINC1, SERPIND1, SERPINE1, SERPINE2, SERPINF1, SERPINF2, SERPING1, SERPINH1, SERPINI1, SERPINI2, SESTD1, SETMAR, SEZ6, SEZ6L, SF3B4, SFRP1, SFRP4, SFTPA1, SFTPA2, SFTPD, SGSH, SH2B3, SH3BP1, SH3GLB2, SHBG, SHH, SHISA5, SHMT1, SHPK, SIAE, SIGLEC10, SIGLEC5, SIGLEC6, SIGLEC7, SIGLEC8, SIGLEC9, SIL1, SIRPA, SIRPB1, SIRT2, SKAP1, SLA2, SLAMF6, SLAMF7, SLAMF8, SLC27A4, SLC39A5, SLC4A1, SLIT2, SLITRK1, SLITRK6, SLMAP, SLURP1, SMAD1, SMOC1, SMOC2, SMPD1, SMPDL3A, SNAP25, SNCA, SNCG, SNED1, SNX15, SNX9, SOD1, SOD2, SOD3, SORBS1, SORCS2, SORT1, SOST, SPAG1, SPARCL1, SPESP1, SPINK1, SPINK2, SPINK4, SPINK5, SPINK6, SPINK8, SPINT1, SPINT2, SPINT3, SPOCK1, SPON1, SPON2, SPRED2, SPRR3, SPRY2, SPTLC1, SRP14, SSC4D, ST3GAL1, ST6GAL1, ST8SIA1, STAB2, STAT2, STX16, STX7, STX8, STXBP1, SUGP1, SULT2A1, SUMF2, SUOX, SUSD1, SUSD2, SUSD4, SV2A, SWAP70, TACSTD2, TAFA5, TALDO1, TARBP2, TBC1D17, TBC1D23, TBCA, TBCB, TBCC, TCL1A, TCN1, TCN2, TCOF1, TCTN3, TDP1, TDRKH, TEK, TEX101, TF, TFF1, TFF2, TFF3, TFPI, TFPI2, TFRC, TG, TGFA, TGFB1, TGFB2, TGFBI, TGFBR2, TGFBR3, TGM2, TGOLN2, THBD, THBS2, THBS4, THPO, THSD1, THTPA, THY1, TIE1, TIGAR, TIGIT, TIMD4, TIMM10, TIMP2, TIMP4, TINAGL1, TIPE2, TJAP1, TK1, TLR1, TLR3, TLR4, TMED8, TMEM106A, TMEM132A, TMEM25, TMPRSS11D, TMPRSS15, TMPRSS5, TNC, TNFAIP2, TNFAIP8, TNFRSF10A, TNFRSF10B, TNFRSF12A, TNFRSF13B, TNFRSF14, TNFRSF17, TNFRSF19, TNFRSF1A, TNFRSF1B, TNFRSF21, TNFRSF4, TNFRSF6B, TNFRSF8, TNFRSF9, TNFSF10, TNFSF11, TNFSF12, TNFSF13, TNFSF13B, TNFSF14, TNFSF8, TNIP1, TNR, TNXB, TOP2B, TOR1AIP1, TP53, TP53I3, TPK1, TPMT, TPP1, TPPP3, TPR, TRDMT1, TREH, TREM2, TREML2, TRIM21, TRIM25, TRIM40, TRIM5, TRIM58, TSC22D1, TSPAN15, TSPAN8, TSPYL1, TST, TTF2, TTR, TWF2, TXNDC15, TXNDC5, TXNDC9, TXNRD1, TYMP, TYRO3, TYRP1, UBAC1, UBE2L6, ULBP2, UMOD, UPB1, UROD, UROS, USP28, USP8, UXS1, VAMP5, VAMP8, VASH1, VASN, VAT1, VAV3, VCAM1, VCAN, VCPKMT, VEGFA, VEGFB, VEGFC, VGF, VIT, VMO1, VNN2, VPS4B, VSIG10, VSIG10L, VSIG2, VSIR, VSNL1, VSTM1, VSTM2L, VTI1A, VWA1, VWC2L, VWF, WARS1, WASF1, WASHC3, WFDC1, WFDC12, WFDC2, WFIKKN1, WFIKKN2, WIF1, WNT9A, WWP2, XCL1, XRCC4, YES1, YJU2, YOD1, ZBP1, ZBTB16, ZBTB17, ZFYVE19, ZP3, ZPR1
